Source: Rummagene, which extracts columns of genes from supplementary tables. Genes are given as human symbols even where the study used another organism, and not in the table's order.

Genes (39): POLG, TERT, ULK1, DAPK1, MMP3, PDIA2, ADAMTS13, HSPA1A, PPARGC1A, TAOK2, PLEC, GSR, RYR2, NOS1AP, NOL3, ATXN2L, MAPK12, NOTCH3, CDKN2A, HSPA1L, TH, TGFB1, SERPINA1, HSPA1B, CTSD, KCNJ11, KCNJ5, OXTR, SERPINE1, TFF1, MAPK11, HSPB1, STK25, EREG, UCN, GPX3, PRRT2, TRAF2, GSTM1
Column: Table2.xlsx-uni_cox_df-uni_cox_sig_genes

Paper: PMC11996786
